Source: Rummagene, which extracts columns of genes from supplementary tables. Genes are given as human symbols even where the study used another organism, and not in the table's order.

Genes (10): CDH1, EHF, ELF1, ENO2, ETS1, ETS2, ETV4, FN1, ITGA2, ITGA5
Column: FEB4-12-1365.nxml--ETS_transcription_factors
Caption: potential networks controlled by ELF3, we employed a transcriptomic approach. Sample sets consisted of BPH‐**1**  Selection of genes with highest expression change following ELF3 knockdownGeneESE3ELF1ETS1ETS2ETV4Differentiation‐associated genesCDH1ITGA5FN1ENO2Stem cell markersITGA2

Paper: PMC9249341
